Paper: PMC5581025
Source: Rummagene, which extracts columns of genes from supplementary tables. Genes are given as human symbols even where the study used another organism, and not in the table's order.

Column: oncotarget-08-52237-s003.xls-ARG-ID
Caption: whose expression is known to be increased/decreased by AR, the AR Regulated Genes (ARG, **Supplementary Table S2**)
Genes (330): AADAT, ABCC4, ABCC9, ABHD18, ABHD2, ACAT1, ACP3, ACSL3, ACSM3, ACYP2, ADCY7, ADD2, ADGRV1, ADH1A, ADH1C, ADSS1, AGO4, AGTRAP, AK2, AKR1C1, AKR1C3, ALDH1A3, ALDH2, AMHR2, AMIGO2, ANKAR, ANO2, APLN, AR, ARNT2, ASRGL1, ATAD2, ATG3, ATP10D, ATP2B1, ATP8A1, ATXN7L1, BEAN1, BEND5, BHLHE40, BLOC1S6, BMERB1, C1R, CAMK1D, CAMK2N1, CAMLG, CARNS1, CATSPER3, CCDC146, CCDC148, CCDC15, CCDC80, CCDC86, CD200, CD24, CD59, CDK8, CDKL5, CENPN, CFAP70, CHRNA3, CIRBP, CLMN, CLUL1, CNGA1, CNTNAP2, COBL, COL5A2, COMP, CPNE3, CSMD1, CTSB, CTSF, CYB561A3, CYP11A1, DAB1, DAPK2, DAZAP1, DBI, DCDC2, DDC, DDIAS, DENND1B, DHRS2, DNAJC18, DNASE2B, DNM1L, DOK3, DPP4, DUSP6, DUSP9, EBP, EFHC2, EFNA3, EFNB3, EIF4G3, ELOA, ELOVL5, EPB41L1, EPB41L4B, EXD3, F5, FAM135A, FAM151B, FAM3B, FARSB, FBLN7, FBXO15, FBXO2, FKBP5, FN1, FOXN3, FRK, FSD1L, FTH1, GALNT10, GALNT7, GARNL3, GINS3, GLB1L2, GLIS2, GNAZ, GPER1, GPR143, GPR63, GRB10, GRIK1, GRIK2, GSAP, GSDMD, GSR, HACD1, HADHB, HERC5, HES6, HIBADH, HIVEP2, HK2, HLA-A, HLA-B, HLA-F, HLA-G, HSD17B14, ICA1L, IFI27, IFI27L2, IFT80, IGFALS, IL17D, IL1B, INPP4B, INSIG2, IQGAP2, IQGAP3, JAKMIP1, KCNMA1, KCNN2, KCNU1, KHDRBS3, KL, KLHL5, KLK1, KLK15, KLK2, KLK3, KLK4, KMT2C, KNSTRN, LAMA1, LAMP2, LAPTM4B, LARP1B, LDAF1, LDHA, LHFPL2, LMAN1, LOC728392, LRRC59, LRRN1, MACROD2, MAN1A1, MANBA, MANEA, MAP1B, MAPRE2, MARCHF1, MAST4, MATN2, MBNL2, MCC, MCM8, MCTP1, MDK, MECOM, METTL25, MID1, MSMB, MSRB3, MTURN, MYCBP2, MYH10, MYLK, MYRIP, NAB1, NAP1L3, NBEA, NCAPD3, NDC1, NKX3-1, NNMT, NR3C2, NRG3, NT5DC3, NTF4, ODC1, OPRK1, OTULIN, OVGP1, PAM, PARP8, PBLD, PBX1, PCDHB10, PCDHB14, PCDHB15, PCDHB4, PCMTD1, PDIA5, PDK1, PELI2, PEX10, PHAF1, PHGR1, PHYH, PIK3IP1, PINK1, PLA1A, PLA2G2A, PLEKHB1, PLPP1, PLXDC2, PNMA2, PPM1M, PRDX4, PRIM2, PRPS1, PSAP, PTCRA, QKI, RAB27A, RABL3, RBM5, RBP5, RIMS1, RNF19A, ROR2, RPL22L1, SAMD14, SCAI, SELENBP1, SELENOW, SEMA6A, SERPINI1, SFTPD, SI, SLC12A2, SLC12A6, SLC24A3, SLC29A2, SLC30A4, SLC43A1, SLC44A1, SLC45A3, SLC5A11, SLC60A1, SLC6A4, SLC9A7, SLF1, SMAD3, SMARCD3, SNRK, SORL1, SPEG, SPINK2, SQOR, SRP14, ST6GALNAC1, ST7, STK39, SUSD4, SVBP, SVIP, SYF2, SYNE1, SYTL2, TAOK3, TAPT1, TBX3, THBS4, THRB, TLL2, TM4SF1, TMEM144, TMEM178A, TMEM38B, TMEM59, TMPRSS2, TRAPPC13, TRIM45, TRPC1, TRPM8, TTC39C, TTK, TUBA1A, TUBA3E, TYRP1, UAP1, UBA52, UNC5B, UST, VGLL4, VPS8, WLS, ZFHX4, ZKSCAN1, ZMYM5, ZNF254, ZNF483, ZNF680, ZWILCH

Column: oncotarget-08-52237-s003.xls-ARG-Symbol
Caption: whose expression is known to be increased/decreased by AR, the AR Regulated Genes (ARG, **Supplementary Table S2**)
Genes (330): AADAT, ABCC4, ABCC9, ABHD18, ABHD2, ACAT1, ACP3, ACSL3, ACSM3, ACYP2, ADCY7, ADD2, ADGRV1, ADH1A, ADH1C, ADSS1, AGO4, AGTRAP, AK2, AKR1C3, ALDH1A3, ALDH2, AMHR2, AMIGO2, ANKAR, ANO2, AOC1, APLN, AR, ARNT2, ASRGL1, ATAD2, ATG3, ATP10D, ATP2B1, ATP8A1, ATXN7L1, BEAN1, BEND5, BHLHE40, BLOC1S6, BMERB1, C1R, CAMK1D, CAMK2N1, CAMLG, CARNS1, CATSPER3, CCDC146, CCDC148, CCDC15, CCDC80, CCDC86, CD200, CD24, CD59, CDK8, CDKL5, CENPN, CFAP70, CHRNA3, CIRBP, CLMN, CLUL1, CNGA1, CNTNAP2, COBL, COL5A2, COMP, CPNE3, CSMD1, CTSB, CTSF, CYB561A3, CYP11A1, DAB1, DAPK2, DAZAP1, DBI, DCDC2, DDC, DDIAS, DENND1B, DHRS2, DNAJC18, DNASE2B, DNM1L, DOK3, DPP4, DUSP6, DUSP9, EBP, EFHC2, EFNA3, EFNB3, EIF4G3, ELOA, ELOVL5, EPB41L1, EPB41L4B, EXD3, F5, FAM135A, FAM151B, FAM3B, FARSB, FBLN7, FBXO15, FBXO2, FKBP5, FN1, FOXN3, FRK, FSD1L, FTH1, GALNT10, GALNT7, GARNL3, GINS3, GLB1L2, GLIS2, GNAZ, GPER1, GPR143, GPR63, GRB10, GRIK1, GRIK2, GSAP, GSDMD, GSR, HACD1, HADHB, HERC5, HES6, HIBADH, HIVEP2, HK2, HLA-A, HLA-B, HLA-F, HLA-G, HSD17B14, ICA1L, IFI27, IFI27L2, IFT80, IGFALS, IL17D, IL1B, INPP4B, INSIG2, IQGAP2, IQGAP3, JAKMIP1, KCNMA1, KCNN2, KCNU1, KHDRBS3, KL, KLHL5, KLK1, KLK15, KLK2, KLK3, KLK4, KMT2C, KNSTRN, LAMA1, LAMP2, LAPTM4B, LARP1B, LDAF1, LDHA, LHFPL2, LMAN1, LOC728392, LRRC59, LRRN1, MACROD2, MAN1A1, MANBA, MANEA, MAP1B, MAPRE2, MARCHF1, MAST4, MATN2, MBNL2, MCC, MCM8, MCTP1, MDK, MECOM, METTL25, MID1, MSMB, MSRB3, MTURN, MYCBP2, MYH10, MYLK, MYRIP, NAB1, NAP1L3, NBEA, NCAPD3, NDC1, NKX3-1, NNMT, NR3C2, NRG3, NT5DC3, NTF4, ODC1, OPRK1, OTULIN, OVGP1, PAM, PARP8, PBLD, PBX1, PCDHB10, PCDHB14, PCDHB15, PCDHB4, PCMTD1, PDIA5, PDK1, PELI2, PEX10, PHAF1, PHGR1, PHYH, PIK3IP1, PINK1, PLA1A, PLA2G2A, PLEKHB1, PLPP1, PLXDC2, PNMA2, PPM1M, PRDX4, PRIM2, PRPS1, PSAP, PTCRA, QKI, RAB27A, RABL3, RBM5, RBP5, RIMS1, RNF19A, ROR2, RPL22L1, SAMD14, SCAI, SELENBP1, SELENOW, SEMA6A, SERPINI1, SFTPD, SI, SLC12A2, SLC12A6, SLC24A3, SLC29A2, SLC30A4, SLC43A1, SLC44A1, SLC45A3, SLC5A11, SLC60A1, SLC6A4, SLC9A7, SLF1, SMAD3, SMARCD3, SNRK, SORL1, SPEG, SPINK2, SQOR, SRP14, ST6GALNAC1, ST7, STK39, SUSD4, SVBP, SVIP, SYF2, SYNE1, SYTL2, TAOK3, TAPT1, TBX3, THBS4, THRB, TLL2, TM4SF1, TMEM144, TMEM178A, TMEM38B, TMEM59, TMPRSS2, TRAPPC13, TRIM45, TRPC1, TRPM8, TTC39C, TTK, TUBA1A, TUBA3E, TYRP1, UAP1, UBA52, UNC5B, UST, VGLL4, VPS8, WLS, ZFHX4, ZKSCAN1, ZMYM5, ZNF254, ZNF483, ZNF680, ZWILCH

Column: oncotarget-08-52237.nxml--CSS-EV_specific
Caption: well characterised prostate cancer cell line, extensively used as a model for androgen response [**3**]  The relative abundance of identified proteins and their cellular localisationFBLN1F11RSELENBP1YWHAQCD9KRT10RRASADAM15ADAM9NRASPPAP2A
Genes (7): ADK, FN1, ITGA6, ITGB3, MACROH2A1, RALB, RAN

Column: oncotarget-08-52237.nxml--DHT-EV_specific
Genes (12): ADAM15, ADAM9, DNAJA1, FGFRL1, HRAS, NRAS, PEBP1, PLPP1, PPIA, RRAS, SCAMP4, SCARB1

Column: oncotarget-08-52237.nxml--Common_elements_in_CSS-EV_and_DHT-EV
Genes (15): A2M, ADAM10, ADAMTS1, AFP, AHCY, AHSG, ALB, ANXA11, ANXA7, APOE, BSG, C3, C5, C9, CD9

Column: oncotarget-08-52237.nxml--Unnamed_3
Genes (15): CD151, CD276, CD59, CD81, CDC42, CFL1, CLEC11A, CLIC1, CLTC, CNP, COL6A1, COMP, CTNNA1, CTNNB1, CTNND1

Column: oncotarget-08-52237.nxml--Unnamed_4
Genes (15): DNAJA2, EEF1A1, EIF4A1, ENO1, EPCAM, F11R, F2, FBLN1, FLOT1, GNAI1, GNAS, GNB1, GSN, HSP90AB1, HSPA8

Column: oncotarget-08-52237.nxml--Unnamed_5
Genes (15): ITGB1, ITIH4, JUP, KRT10, KRT14, KRT2, LDHA, LTF, LUM, MARCKSL1, MFGE8, NAP1L1, NRP1, PARK7, PDCD6

Column: oncotarget-08-52237.nxml--Unnamed_6
Genes (15): PDCD6IP, PGK1, PKM, PLG, PLXNB2, PRDX1, PRDX2, RAC1, RALA, RAP1B, RHOA, RNF20, SDCBP, SELENBP1, SERPINC1

Column: oncotarget-08-52237.nxml--Unnamed_7
Genes (16): SERPINF1, SLC29A1, SLC2A1, SLC3A2, ST14, STEAP2, TFPI, TFRC, THBS1, TSG101, TUBB, VCL, VCP, VPS28, YWHAG, YWHAQ

Column: oncotarget-08-52237.nxml--Symbol
Genes (11): ADAM15, ADAM9, CD9, F11R, FBLN1, KRT10, NRAS, PLPP1, RRAS, SELENBP1, YWHAQ
